Gene lists read by software from the paper's tables and supplementary files (Rummagene). Names were converted to human gene symbols, whatever the organism studied; row order is not kept.

Genes (259): HCAR1 ADGRG7 TRIM15 LAMB4 IRF6 GDNF TNR PCDH10 MIPOL1 PITX1 NEBL RYR2 TBL1Y POSTN HCN1 STATH HOXC8 KCNT2 NTRK3 VSTM4 ADAMTS14 LRRTM3 VWA2 CACNG4 HOXA13 MAGEC3 GABRB3 FAT3 GFY IL3 SLITRK1 FOXF1 GARIN4 PTGIS SLC17A2 POU4F2 SLC27A6 RNF150 DLGAP2 HIF3A HPSE2 RS1 ADRA1D LRFN2 EGR4 NOS1 CNTNAP5 LRATD1 TTLL8 LRCH2 BTNL3 ADCY8 RNF182 STUM RHCG STON1-GTF2A1L TCEAL7 SNAP91 NLGN4Y GRM4 COBL ADGRF1 PEG10 IGSF1 HOXC10 POU3F3 CDH7 ARNT2 MME MEIS3 TMEM273 SYT4 EPHA5 APOL4 GPR37 GNG4 RASAL1 INPP5J GLI2 FOXI2 NYAP2 PADI3 EN2 COL6A6 PTCHD3 RUNX1T1 EVX2 NDNF HTR1B SPMIP7 CCL1 NEUROG1 HNF4G GABRG1 PAPPA REN MAGEL2 BARX2 MPDZ NETO1 ABCA8 PRAME ROS1 FAM163A B4GALNT1 C5orf46 SGCZ HOXC11 TKTL1 NMU NAP1L3 PGA3 NR0B1 GSDMC PI15 AGXT HMGA2 MMP16 RSPO2 PSORS1C2 DYNAP SLC1A6 IL12RB2 FAM133A SLC16A2 GABRA1 SLC25A48 BCHE NUDT11 GABRR1 KCNV1 PNMA6F SPMIP5 CSMD3 SLC7A3 B4GALNT4 EVA1A CACNA1B SIX3 SLC6A2 PRMT8 PTH2 UNCX KCND2 SLCO1B3 LRAT GABRB2 NPBWR1 DKK1 GIPC2 KRT79 KCNK1 NAV3 STEAP2 CNTN5 DNAJC5G SCIN CAMK2N1 ADGRB3 EPHA3 GSX1 HOXC6 PRKAA2 UNC5C LCT CFHR3 CACNA2D1 GABRG2 TMEM196 SHISAL1 KLRF2 FAT1 NPHS2 LCN8 HOXC9 KCNN2 PRKG2 GJB2 RHOXF2B FOXC2 MSX1 HOXC12 BMP7 RPH3A MDGA2 VGLL3 TDRD12 CEP15 KRT17 FGF10 VWC2L LY6H CTAG2 FGF7 SHISA9 NALF2 ADCYAP1 BRINP3 CFAP99 LRRC14B LUM MT1H AGT SPATA16 CD177 MYO16 KCNE5 C6orf141 TBX4 TMEM212 RBPMS2 TDRD15 SLITRK6 PRL TCF23 FBXW10B SLC4A4 DGKI TUBAL3 SCN9A GRIA3 CHRM3 NLRP4 ABCC8 JPH1 NGB FAM47E MSLN CMTM5 NDST4 EPYC COL25A1 TDRD1 CLDN16 ADAMTS19 DBX2 TRPC4 COL20A1 FAM47E-STBD1 KIAA1217 RPS6KA6 ARSI MATN4 GLRB CLEC2A THSD7A CYP26B1 TRDN DLK1 PSG6 SP9 MMP15 RTP5 MAB21L4 KIF1A BHLHE22 PLEKHG4B ONECUT1 COL6A5
Column: 12885_2021_8193_MOESM6_ESM.xlsx-Sheet1-Table_S2_Gene_list_of_261_DEGs_differentially_expressed_genes
Caption: Additional file 6: Table S2. List of differentially expressed genes

Paper: PMC8086305
